Paper: PMC12391574
Source: Rummagene, which extracts columns of genes from supplementary tables. Genes are given as human symbols even where the study used another organism, and not in the table's order.

Column: 43657_2025_266_MOESM1_ESM.docx-1-Feature
Genes (12): STXBP5 SELENOP APOA2 COL6A3 PON1 MSN KRT2 MASP2 GPX3 APOL1 FGG ACACA
